Paper: PMC5916919
Source: Rummagene, which extracts columns of genes from supplementary tables. Genes are given as human symbols even where the study used another organism, and not in the table's order.

Column: 41388_2017_79_MOESM4_ESM.xlsx-Sheet1-Table_S3_-_Measurement_of_kinase_activity_in_NAPPA_arrays_treated_with_staurosporin; 41388_2017_79_MOESM5_ESM.xlsx-Sheet1-Table_S4_-_Measurement_of_kinase_activity_in_NAPPA_arrays_treated_with_imatinib; 41388_2017_79_MOESM6_ESM.xlsx-Raw_Data-Unnamed_3; 41388_2017_79_MOESM6_ESM.xlsx-Kinase_activity-Ppase; 41388_2017_79_MOESM3_ESM.xlsx-Table_S2-Unnamed_2
Caption: dose-dependent manner, for nearly all autophosphorylated TK present on the array (Fig S2, Table **S3**)  Table S3
Genes (83): DDR2 TNK1 CDKL1 SYK GCDH MYLK SRC TLK2 CDK4 PXK ITK LYN EPHB4 CSK EIF2AK2 SRMS PRKCA TYK2 IFNGR1 STK4 BRAF LCK TGFBI FYN TNK2 ATM DYRK4 FGFR1 TXK AXL MAP4K3 YES1 PDGFRB DYRK1B EPHA10 IRAK1 AURKB FGFR4 CCNB1 MAPK3 PDK4 KIT EPHA7 GRK6 IGF1R ZAP70 MAP2K5 EPHB3 EPHA1 MET CSNK1A1L FES AKT2 MAP2K4 MAPK1 STYK1 EEF1B2 DDR1 PTK6 PDGFRA DYRK2 ILK BTK MAP3K7 DYRK3 HCK TSSK2 EPHA4 CSNK1G2 EPHB1 IGFBP5 TEK EPHA3 CAMK1 TIE1 TESK2 RET FRK DYRK1A FGR JAK3 MUSK INSR

Column: 41388_2017_79_MOESM10_ESM.xlsx-S8-Table_S9_List_of_46_genes_that_could_classify_ibrutinib-responsive_N_4_and_ibrutinib_non-responsive_cells_N_4_in_RNA-Seq_and_microarray_data; 41388_2017_79_MOESM10_ESM.xlsx-S8-Unnamed_25
Caption: ibrutinib-responsive and non-responsive groups using the CCLE data (Mann–Whitney test P < 0.05, Table **S9**)  Table S9
Genes (44): DIP2C ERCC8 UTP14A ZNF30 IFNAR2 LANCL2 CPEB2 LMO3 ZNF597 HCCS ARSB ZNF227 GTF2H2 RAPGEF2 LTBR SAMD9 LGMN ADGRB2 DENND1B ENTPD5 RHBDD1 SLC9B2 SNN PROS1 FKBP9 DKK1 LIAS IL13RA1 SIDT2 MID2 MBTPS2 PTPN21 FNDC10 SMARCA4 SLC11A2 ANKS1B RGS3 ENDOD1 TXNRD1 RAD50 CC2D1A WNT5A PHLPP2 SUPT3H

Column: 41388_2017_79_MOESM9_ESM.xlsx-Table_1-Table_S8_Top_ranked_differentially_expressed_genes_between_ibrutinib-responsive_and_non-responsive_cells
Caption: MMTV integration site family member 5A (WNT5A)) were associated with the WNT pathway (Table **S8**)  Table S8
Genes (37): MZF1 H2AC4 SLC40A1 TMEM63C LMO3 ZNF224 H3C8 SLC33A2 EIF3L AMDHD2 ZNF43 ADGRB2 DKK1 BASP1 LTBR WNT5A PPP1R37 GPC3 RGS3 PHOSPHO2 DENND1B FLVCR2 PCDHB14 SAMD9 MID2 PCDHB11 ZNF30 ENDOD1 ZNF665 ZNF597 RGPD3 GAL ZNF653 ABCC9 TTLL11 STBD1 SLCO2A1

Column: 41388_2017_79_MOESM2_ESM.xlsx-Sheet1-Table_S1
Caption: nucleic acid programmable protein array (NAPPA) displaying 108 protein kinases and 30 non-kinases (Table **S1**)  Table S1
Genes (81): TESK2 PRKCA TNK2 CSK DYRK3 MUSK IRAK1 EPHA4 EPHA3 RET INSR STK4 LYN EPHA1 AXL FES EPHB3 EIF2AK2 TIE1 IFNGR1 DDR1 CSNK1A1L SYK MET JAK3 FGFR4 PDK4 MAP2K5 MAP2K4 CCNB1 TGFBI EEF1B2 FGR IGF1R DYRK4 PTK6 ILK HCK MYLK CDK4 DYRK2 PXK TXK PDGFRA ZAP70 TNK1 SRC EPHA7 KIT PDGFRB TYK2 FRK MAP3K7 ITK GCDH FGFR1 MAPK1 ATM CSNK1G2 IGFBP5 EPHA10 AKT2 STYK1 TSSK2 TLK2 SRMS AURKB DYRK1A TEK CAMK1 CDKL1 MAPK3 DYRK1B EPHB4 EPHB1 FYN MAP4K3 GRK6 DDR2 BTK LCK

Column: 41388_2017_79_MOESM7_ESM.xlsx-Table_S6A_401_DE_genes-Table_S6A_List_of_401_differentially_expressed_genes_between_ibrutinib-responsive_and_non-responsive_cell_lines
Caption: and selected a pool of 401 differentially expressed genes with P-values < 0.05 (Table **S6**)  Table S6
Genes (379): LTBR OVCA2 PIGA MKNK1 MTHFD1 PTPN9 NUBP1 POM121 XPOT ZNF665 PDK3 ZBTB35 KCTD15 ETFA MRPL42 FEM1C ATP2A2 CCDC112 RPP30 CHD1L YJU2B PWP1 RPL18A PLEKHB2 GAK E2F3 ANKRD40 SHB RERE GSS WDR83 MYL6B AHSA1 CDV3 PXYLP1 ANKS1B LAMTOR2 COX17 PSMD10 GCDH DARS1 ANO6 NPM1 ARB2A RAD23A SPECC1 ARID2 LIAS NADK2 SLCO2A1 TTLL11 STAG2 MICOS13 ZNF653 RBBP7 SCARB2 STK38L SLC9B2 CHCHD7 DBI SLC25A6 WEE1 SNRPD2 ENOX2 SPC24 TMED8 ATG5 PTPRM RRP1B BRD9 RNF19B DDX49 PTPN11 GALNT1 RGS3 PLEKHA8 ZNF30 NICOL1 BAD ZNF43 ADGRB2 ZNF597 PHF6 NOA1 TXNDC17 LGALS8 GTF2H2 IL13RA1 NDUFB4 RANBP2 DENND1B UBE2J1 MRPL54 EIF1AX CDK10 ADH5 RPS6KA3 DIP2C SIDT2 MVK SIPA1L1 SECISBP2 HDGFL2 NKRF ERCC8 PNPT1 VEGFB NUDT17 MOSPD2 TFCP2 SLC33A2 FNDC10 FASTKD4 PPP1R12A ZNF440 WNT5A NXT2 ACVR2A FAM228B NEDD1 RNGTT PRMT3 DROSHA MZF1 TMEM160 SMARCAD1 POC1B TRIR USP9X EXOC6B FAM135A PAXBP1 NDUFA2 PGLS EVI5 PRKAA1 DHRSX RGPD3 TMEM258 EIF2S3 KLHL15 RAPGEF2 UBE2A PTPN21 ATP13A2 AKAP8 GNB1 HDAC4 VPS35 PTGES3 ZNF224 ALDH7A1 WDR18 SRP19 MIF UHRF2 TRAPPC11 NAT14 LMTK2 UTP20 DKK1 NUDCD3 FSIP2 RHOBTB2 CSTF3 ZFX SAMD9 H1-10 NOSIP ZNF480 STBD1 GABARAP ZFAND3 ALS2 ZNF93 MTREX H2BC5 PDHA1 MRPL34 TMEM267 LGMN HEBP2 NFKB1 HAT1 GSTCD ENTPD5 CACFD1 PGP TTC3 TEX9 SNAPC3 H2AC6 MTIF2 SSNA1 RAB28 ELOC ZNF227 ZNF100 NPAT PCDHB11 APP ZNF700 NAA25 ZNF444 DCTN6 KIF13B PPP1R3E RPL41 HECTD2 PNPLA8 TMEM203 CPEB2 GCLC SLC9A6 CHCHD5 IVD PTTG1 LTV1 PPTC7 CUL4B DCAF17 PHOSPHO2 MCRIP2 POLR2C IARS2 ZXDB MBTPS2 PABIR3 SUPT3H DDX3X TLE2 NDUFA13 ST3GAL3 SBNO1 GPATCH2L EMC6 RAD50 MAGT1 PHLPP2 SMARCA4 STAT5B BRWD1 ZNF106 MLLT10 ENDOD1 WDR83OS POLD1 MTERF2 SRP72 HPRT1 FJX1 COP1 MAP1S TMEM50B ZNF506 ATP5MK BLTP2 LIMS1 DNAJA2 TAFAZZIN MFSD8 FLVCR2 AMDHD2 NDUFB7 CCDC124 KIF1B CENPT IMPA2 SLC40A1 PRDX1 COQ8A STMN1 NAA38 ASTE1 SELENOH KANSL1 ZNF136 PCDHB14 TBL1XR1 RPS26 RPS19 PNKP SEC31A MZT2A MID2 WDR41 TMEM164 BASP1 ZNF564 TNPO1 CIAPIN1 CSGALNACT2 FKBP9 LMO3 ARSB NSD1 FAM234B UBL5 UQCR11 SEM1 COL3A1 MPV17L2 COASY LANCL2 MBD5 FAM168B CUL3 ZC3H14 GADD45GIP1 CDK13 COX5B DDI2 MNAT1 FBXL2 MYO9B NOL10 REX1BD CSTF2 AGPAT1 HYPK PAIP1 LRRC75A ABCC9 SCAND1 ZNF143 NIPSNAP2 ATP7A ROCK2 ZNF281 CCNT1 ARNT GPC3 EXT2 HUS1 UBE2H TMA7 JUND USB1 FBXO11 AMER1 IPO11 CLN3 SNN ZNF672 USP10 B3GALNT2 GAL RHBDD1 FBXO31 RPL7L1 GARS1 SERTAD3 CNOT1 PHF14 HINT2 UTP14A CHTOP GTF2H2C SLC11A2 CC2D1A COX6C FUT8 ZC3H11D POC1B-GALNT4 RAB33B TMEM63C HCCS TXNRD1 PPP1R37 PROS1 RPS20 PHKA2 CSNK2A2 IFNAR2 TRIM22 CALCOCO2 VPS26A WDR44 DDX39B

Column: 41388_2017_79_MOESM7_ESM.xlsx-Table_S6A_401_DE_genes-Unnamed_2
Caption: and selected a pool of 401 differentially expressed genes with P-values < 0.05 (Table **S6**)  Table S6
Genes (385): MVK AKAP8 WDR18 PHF6 MPV17L2 TRIR MKNK1 ARB2A IL13RA1 RNF19B COX17 FSIP2 FNDC10 SPECC1 LAMTOR2 PHF14 HCCS ZNF665 GCDH KCTD15 CACFD1 NKRF PDK3 POC1B ZNF440 RANBP2 SLCO2A1 NUBP1 NADK2 VPS35 UTP14A FJX1 PTPRM SMARCA4 ZNF224 TRAPPC11 GNB1 B3GALNT2 COX5B XPOT CDK13 AMER1 POM121 PHOSPHO2 PPP1R37 MBD5 KIF1B SPC24 ATP2A2 PXYLP1 RPP30 ATG5 GSTCD ST3GAL3 GAK ZNF30 NXT2 CSNK2A2 IMPA2 ANKS1B MAP1S ANO6 UBE2A ZNF93 ZFX MCRIP2 H2AC6 PTPN21 UHRF2 ADGRB2 CUL4B RAB33B MID2 HAT1 GALNT1 EIF3L MIF VEGFB TMEM160 PLEKHB2 MNAT1 SCAND1 DIP2C PABIR3 CSTF2 TFCP2 PPP1R12A CUL3 SLC33A2 UBE2J1 LMO3 SERTAD3 TMEM203 SNAPC3 HPRT1 MLLT10 NPM1 PAIP1 PAXBP1 GTF2H2C SELENOH MBTPS2 COL3A1 PNPT1 RPL7L1 H3C8 SLC40A1 SMARCAD1 CENPT KLHL15 BRWD1 TEX9 MZT2A TMEM164 H2AC4 FAM228B BASP1 KIF13B NUDCD3 ACVR2A RPS26 UTP20 GTF2H2 FAM135A NAA25 LRRC75A PNPLA8 HDAC4 STK38L PCDHB11 LTBR PTGES3 APP H2BC9 EIF1AX IFNAR2 ZNF480 H4C5 SBNO1 FBXO11 TTLL11 ERCC8 YJU2B SNRPD2 NPAT TMEM267 STAT5B CDK10 ARNT ALS2 TRIM22 NFKB1 ARSB NIPSNAP2 NOA1 COX6C FAM168B NAA38 GPC3 BLTP2 PDHA1 LTV1 MTREX CSGALNACT2 ZC3H11D OVCA2 POC1B-GALNT4 TMEM63C ATP13A2 IPO11 POLR2C PHLPP2 RHBDD1 SIPA1L1 MTERF2 TXNRD1 H2BC5 TNPO1 MTHFD1 TTC3 DENND1B ARID2 IVD PGLS RPS19 PRKAA1 LIAS NOL10 PNKP ZNF444 STBD1 CCNT1 GCLC DHRSX NOSIP USP10 DARS1 ENOX2 NICOL1 ALDH7A1 DDX39B GADD45GIP1 ZNF281 PPP1R3E ZNF700 DCAF17 PCDHB14 ZC3H14 TMEM258 KANSL1 PIGA RPL18A SCARB2 ENTPD5 ATP7A MRPL42 FASTKD4 NEDD1 CLN3 PROS1 GPATCH2L ZNF43 TLE2 DROSHA PGP E2F3 DCP1A WDR83OS TMED8 WNT5A ANKRD40 POLD1 NUDT17 BRD9 CHD1L EMC6 LGMN CC2D1A ENDOD1 USP9X SIDT2 SSNA1 RERE GSS H4C2 CCDC124 ZNF100 CIAPIN1 NDUFA2 PTTG1 LGALS8 FLVCR2 SUPT3H AGPAT1 MRPL54 CHTOP IARS2 RPS6KA3 MYL6B SHB GABARAP HINT2 WDR44 LIMS1 ZNF227 FUT8 MICOS13 MYO9B REX1BD SRP72 RAD50 HEBP2 ZFAND3 PSMD10 ZNF672 WDR41 TBL1XR1 RNGTT GAN RGS3 ZNF143 DDX3X NDUFB7 ZNF106 RRP1B PRDX1 MFSD8 CHCHD5 LMTK2 CDV3 SLC25A6 COASY ZBTB35 GAL ATP5MK FKBP9 RGPD3 COP1 UBE2H UBL5 FBXO31 RPL41 EXOC6B MTIF2 ROCK2 H1-10 SAMD9 RPS20 ZNF136 USB1 STMN1 BAD AMDHD2 PLEKHA8 WEE1 ETFA SLC9A6 PWP1 ZNF564 TXNDC17 TMEM50B EIF2S3 H2AC15 FAM234B MZF1 AHSA1 DBI RAPGEF2 CCDC112 DCTN6 ADH5 CALCOCO2 EXT2 UQCR11 SNN LANCL2 DKK1 EVI5 NDUFB4 SEC31A DDX49 HUS1 HDGFL2 MAGT1 WDR83 CSTF3 CNOT1 PTPN11 ASTE1 ZXDB SLC9B2 SLC11A2 DNAJA2 SRP19 COQ8A ZNF597 DDI2 HYPK ZNF653 JUND HECTD2 CPEB2 PHKA2 NSD1 RAD23A RAB28 NAT14 ABCC9 SECISBP2 MOSPD2 ELOC PRMT3 PTPN9 TMA7 CHCHD7 RHOBTB2 FBXL2 PPTC7 FEM1C VPS26A ZNF506 NDUFA13 STAG2 RBBP7 MRPL34
